Paper: PMC12167057
Source: Rummagene, which extracts columns of genes from supplementary tables. Genes are given as human symbols even where the study used another organism, and not in the table's order.

Column: mmc1.pdf-3-Genes_in_region
Genes (8): BARD1 CCDC88A DHRS3 JARID2 LRRC15 PRKN SLC45A1 VSNL1

Column: mmc1.pdf-4-LINC01006
Genes (6): CA12 CEP128 KCNMA1 KIAA1671 MAPK4 TANGO6

Column: mmc1.pdf-5-Gene
Genes (5): AHNAK ANK3 DHRS3 MPZL2 PC
